Paper: PMC11148224
Source: Rummagene, which extracts columns of genes from supplementary tables. Genes are given as human symbols even where the study used another organism, and not in the table's order.

Column: DataSheet_2.csv--Gene_stable_ID
Genes (437): ABCA1 ABCG1 ABHD10 ACRBP ACTL10 ACVR1C ACVR2A ACY1 ADM ADORA2B ADORA3 ADPRHL1 ADRA2A ALPK2 ANKDD1A ANKRD31 ANKRD9 APOBEC3A AQP9 ARC ARG2 ARL5B ASIP ASTL ATF3 ATP13A3 ATP2B1 ATP9A AVPI1 B3GNT5 BAG3 BAMBI BBOF1 BCL2A1 BCL3 BEND2 BEX1 BEX3 BHLHE40 BIRC3 BMAL2 BOLA1 BTG3 C11orf96 C19orf73 C1orf198 C1orf53 CA13 CA8 CAVIN2 CCDC71L CCL2 CCL3 CCL3L3 CCL7 CCN3 CCND1 CCR1 CCR2 CCRL2 CD109 CD274 CD300E CD69 CD80 CD83 CDCA4 CDCP1 CDKL1 CDKN1A CETN3 CFAP161 CKB CLEC6A CLGN CMKLR1 CNIH2 COL10A1 COL6A3 COL9A3 COXFA4L3 CREB3L1 CREM CSF1 CSF3 CSRNP1 CTH CTSL CTTN CXCL1 CXCL2 CXCL5 CXCL8 CXCR4 DACT1 DCBLD2 DCUN1D3 DDIT3 DDIT4 DDR2 DIRAS3 DNAJC6 DUSP2 DUSP4 DUSP6 DUSP8 DYRK3 EAF1 EDN1 EDNRB EGF EGR2 EGR3 EGR4 EHHADH EMP1 ENPP1 EPAS1 EPOP EREG ERMN F13A1 F2RL3 FAM20A FAM50B FCGR1A FFAR2 FFAR4 FGF9 FHL1 FKBP9 FN1 FOSB FOSL1 FOSL2 FRMD3 G0S2 GADD45A GADD45B GAS2L3 GCOM1 GDF15 GDPD3 GIMAP7 GIMAP8 GJB2 GLIS3 GMPR GNG11 GNG8 GNRH1 GP1BA GP9 GPER1 GPR183 GPR20 GPR42 GPR84 GPRC5A GPX3 GRIN2D H2AC6 H2AC8 H2BC11 H2BC12 H2BC15 H2BC21 H2BC8 H3C10 HAPLN3 HAS1 HBA1 HBB HBEGF HCAR2 HCAR3 HES1 HEY1 HIC1 HIF1A HLA-DQB2 HOXA9 HPS6 HSPA1B HSPB6 ICAM1 ICOS ID1 ID3 IFI44L IFI6 IGF2BP3 IGFBP4 IGFBP6 IL1B IL6 INAFM2 INSIG1 IRAK2 IRX3 JAM3 JUN KBTBD8 KCNA5 KCND3 KCNE1 KCNK17 KCNK7 KCTD21 KDM6B KIFC3 KIRREL3 KLF5 KREMEN1 KYAT1 LAMB3 LGALS3BP LIMK2 LOXL1 LRG1 LRRC26 LRRC32 LTK LY6K LYPD3 LZTS3 MAFA MAFB MAFF MAFK MAP1B MAP2 MAP3K7CL MAPK10 MAPK6 MB21D2 MCF2L MET METRNL METTL13 MFAP4 MLLT11 MMAA MMP9 MN1 MRM1 MSANTD3 MSC MSTO1 MT-ND6 MUC1 MUTYH MXD1 MYO1B MYZAP NAB2 NAGS NAMPT NCBP2L NCK2 NCKAP1 NEU4 NIPAL4 NKX3-1 NLRC4 NME2 NMNAT2 NOCT NOS1AP NR3C2 NR4A1 NR4A2 NRIP3 NRP2 NT5E OASL OLR1 OMG OR2B6 OR52K1 OSBP2 OSM OSR2 OTUD1 P2RY13 PAAF1 PALD1 PAWR PCDH12 PCP2 PCYT1B PDE4B PDE4D PDE5A PDE8B PDGFRA PEAK3 PEX11B PF4 PFKFB3 PHACTR1 PHLDA1 PHLDA2 PIGA PIM1 PIM3 PITX1 PJVK PLA2G12A PLAAT1 PLAAT2 PLAU PLAUR PLK3 PLOD2 PLPP6 PMAIP1 PNP POLR1G POLR3G PPBP PPIF PPP1R15A PRDM8 PRKAR1B PRR7 PSMA2 PTGES PTPRN PTX3 PXDC1 QNG1 RAB20 RASD2 RASGEF1B RASL11A RBPMS2 RGCC RGL1 RGMB RGS1 RGS10 RGS16 RND3 RNF11 RNF152 RNF19B RRAD RSU1 S100A16 S100A2 SCARA5 SCML1 SDC2 SDC4 SEMA6B SERPINB2 SERPING1 SERTAD1 SGK1 SH3BGRL2 SIRAL1 SLC22A17 SLC22A23 SLC2A3 SLC35G1 SLC7A11 SMIM5 SNAI1 SNN SOCS1 SOCS3 SOWAHD SPARC SPOCD1 SPON2 SPRY2 SRGN SSTR2 STARD4 STEAP1B STXBP1 SYCP2L TCEAL9 TDRP TFPI TFPI2 TGFB2 THBD THBS1 THEM5 TM4SF1 TMCC2 TMEM102 TMEM119 TMEM140 TMEM158 TMEM176A TMEM186 TMEM40 TMEM52B TMEM79 TMEM88 TNFAIP6 TNFRSF12A TNFSF9 TP53INP2 TRIB1 TRMT6 TSC22D1 TUBB2A TWIST1 UCHL1 UCN USP18 UTS2 VEGFA VGF WHRN WNT6 XK ZBTB43 ZBTB9 ZC3H12A ZFP36 ZNF2 ZNF267 ZNF366 ZNF367 ZNF470 ZNF501 ZNF600 ZNF613 ZNF616 ZNF624 ZNF691 ZNF696

Column: DataSheet_3.csv--gene
Genes (432): ABCA2 ABCB1 ABCD2 ABHD1 ABHD10 ABI3 ACTL6A ADAMTS10 ADAMTSL5 ADGRG1 ADGRG5 ADIPOR1 ADM AEBP1 AGFG2 AGGF1 AGMAT AHR AIRE AMIGO1 AMOT AMY2B ANKEF1 ANKLE1 APBA2 APOBEC3G AQP3 ARG1 ARHGEF19 ARK2C ARL10 ARL4A ASAH2B ASAP2 ATF3 ATP1A3 ATP2B1 B4GALNT3 BAG3 BAIAP3 BBS10 BBS12 BCL11B BCL2A1 BCL3 BCL6 BHLHE40 BICDL1 BLNK BNC2 C1QTNF6 C5AR1 C5orf63 CAD CAMP CAPN12 CARD11 CARD19 CARMIL2 CCDC152 CCL2 CCR1 CD2 CD200R1 CD27 CD320 CD3D CD5 CD6 CD7 CD8A CD8B CD96 CDC25B CDCA3 CDKN1A CDKN2D CEACAM6 CEACAM8 CEBPB CENPM CHAC2 CHIT1 CHPF CHRNA2 CIB2 CLC CLEC2D CLIC3 CLIC5 CLK2 CNIH2 CNR2 COG8 COXFA4L3 CPEB2 CPT2 CRISP3 CSTF1 CTC1 CTSA CUBN CWC25 CXCL16 CXCL8 CXCR3 DACT1 DARS2 DCAF7 DDIT3 DEFA4 DERL3 DLG3 DNAJB5 DNASE1 DOCK9 DRC10 DSE DSP DUSP1 DUSP6 EAF1 EARS2 EBF4 EMP1 EOMES ERCC5 EREG ETF1 ETS1 EXO5 EXOG F13A1 F2RL3 FAM120B FAM151B FASLG FASTKD4 FBXO2 FBXO38 FCGBP FCMR FCRL3 FKBP1B FOSB FOSL1 FOXP3 FRMD3 FSTL4 FTH1 G0S2 GABARAPL1 GADD45B GARIN1A GAS2L3 GATA1 GCNT4 GCSAM GEMIN5 GEMIN6 GIMAP4 GIMAP6 GLUL GNA15 GOLGA8B GOPC GPLD1 GPR174 GPR183 GPRASP1 GSDMB GTF2E1 GTPBP10 GTSE1 GVQW3 H4C3 HCAR2 HCAR3 HDC HECTD3 HIF1A HOPX HPS6 HS6ST1 ID1 ID2 IFITM10 IFNLR1 IKZF2 IKZF3 IL18R1 IL2RB IL32 IMP3 INAFM2 INF2 INTS5 IQCC IQCK IRF2BP1 ITK JRK JUN JUNB KAT14 KDF1 KDM6B KIF21B KLHL3 KLRB1 KLRC1 KLRD1 KLRG1 KNDC1 L2HGDH LAG3 LAIR2 LAMP5 LARGE2 LASP1NB LBH LCK LDLR LGR6 LINGO2 LIPT2 LLGL2 LRIF1 LRRC61 LRRN3 LTA LTF LY6G5B MAFB MAGEE1 MAPK6 MARCHF2 MARCKS MARCKSL1 MARS2 MATK MATR3 MB21D2 MBLAC2 MCOLN2 MCUR1 MEIS1 MEST METRNL METTL18 MEX3B MIDN MOCS3 MRFAP1L1 MRNIP MRPS31 MS4A3 MSANTD2 MTBP MTO1 MTRFR MYBL1 MYBL2 MYZAP MZB1 NAP1L3 NAPEPLD NCALD NCBP2L NCR1 NECTIN2 NEMP1 NFATC2 NFIL3 NFKBID NFKBIE NIPAL3 NLRC3 NLRP3 NMUR1 NOC3L NOP9 NPRL2 NRIP1 NSG1 NUGGC NXT1 OGT OLFM4 OLR1 OR4D1 OSBPL7 OSGEPL1 OSM P2RY13 PAGR1 PALB2 PAPOLG PATL2 PCDH1 PDE3A PDGFD PDZD4 PFKFB3 PGLYRP1 PGRMC1 PHAX PHEX PHF23 PHLDA1 PHLDA2 PLAAT2 PLK2 PLK3 PLK4 PNMA3 POFUT3 POLN POLQ PPIF PPP1R13B PPP1R15A PPP2R2B PRAG1 PRH1 PRIM1 PRKCH PRKCQ PROSER2 PRR5 PRR5L PRR7 PSMA2 PTGDS PTK2 PXMP4 PYGO2 PYHIN1 RAB20 RASAL3 RGCC RHEBL1 RHOU RIC8B RLIG1 RNF122 RNF157 RORA RPAP1 RPGRIP1L RRAD RSPH9 RTP4 S100B S1PR5 SAMD3 SAMD8 SBK1 SCML4 SCO2 SDC2 SEMA3G SERPINB2 SERTAD1 SETBP1 SGMS1 SH2D1A SH2D1B SHISAL2A SIRAL1 SLAMF7 SLC14A1 SLC16A6 SLC22A4 SLC25A4 SLC25A42 SLC2A3 SLC35D3 SLC4A10 SLC6A16 SLFN12L SLFN13 SLFN5 SLPI SMYD5 SNAI1 SOD2 SP4 SPHK1 SPIB SPN STMN3 SYNRG SYTL2 SYTL4 TAF5 TAS2R13 TCEANC TCN1 TGFBR3 TGIF1 THBS1 TIAM2 TIGD1 TIMM21 TMEM158 TMEM186 TMEM223 TMEM255B TMEM52B TNFRSF25 TRIM68 TRPV1 TSLIG3A TTC16 TUBA1C UBTD1 XCL2 ZBP1 ZBTB3 ZCCHC18 ZNF181 ZNF283 ZNF337 ZNF383 ZNF441 ZNF583 ZNF585A ZNF587B ZNF624 ZNF66 ZNF827
